Source: Rummagene, which extracts columns of genes from supplementary tables. Genes are given as human symbols even where the study used another organism, and not in the table's order.

Genes (6): CYP2B6 CYP1A2 CYP2C9 NR1I2 GAPDH CYP3A4
Column: pone.0328182.s003.docx-0-Primer

Paper: PMC12244530
